Gene lists read by software from the paper's tables and supplementary files (Rummagene). Names were converted to human gene symbols, whatever the organism studied; row order is not kept.

Genes (11): BTLA, CD160, CD2, CD226, CD28, CTLA4, ICOS, LAIR1, SLAMF1, TIGIT, VTCN1
Column: pone.0355964.s008.xlsx-Fig_4-Unnamed_1

Paper: PMC13588502
